Paper: PMC8364643
Source: Rummagene, which extracts columns of genes from supplementary tables. Genes are given as human symbols even where the study used another organism, and not in the table's order.

Column: jcav12p5605s4.xlsx-Sheet1-Symbol
Caption: Supplementary table 4  Click here for additional data file
Genes (407): ANKRD1 ARID3A ARID3C ARX ASCL2 ASCL5 ATF5 ATOH7 BARX1 BATF2 BMAL2 BNC1 BRCA1 BRCA2 BRIP1 CACYBP CBFB CBX2 CBX8 CCDC17 CDX1 CDX2 CEBPA CENPA CENPS CENPX CREB3L3 CREB3L4 CTCFL CXXC5 CYP26A1 DLX1 DLX2 DLX3 DLX4 DLX5 DLX6 DMBX1 DMRT1 DMRT2 DMRT3 DMRTA2 DNMT1 DNMT3A DPF1 DPRX E2F1 E2F2 E2F3 E2F5 E2F7 E2F8 EIF4EBP1 EMX1 EN1 EN2 ENO1 ERCC2 ESX1 ETV4 ETV5 ETV7 EZH2 FBXL19 FEZF1 FOXA2 FOXA3 FOXB1 FOXD1 FOXD2 FOXD4 FOXE3 FOXG1 FOXH1 FOXI3 FOXJ1 FOXL2 FOXM1 FOXN4 FOXO6 FOXR1 FOXS1 GATA3 GBX1 GBX2 GCM1 GLI4 GLMP GRHL2 HDAC10 HDGF HES1 HES2 HES4 HES5 HES6 HES7 HESX1 HEY1 HIC2 HMGA1 HMGA2 HMGB2 HMGN1 HMX1 HMX2 HNF4A HOXB3 HOXB4 HOXB5 HOXB6 HOXB7 HOXB8 HOXB9 HOXC10 HOXC11 HOXC12 HOXC13 HOXC4 HOXC5 HOXC6 HOXC8 HOXC9 ILF2 ILF3 IRF3 IRF5 IRF7 IRF9 IRX4 ISL2 ISX JRK KLF1 KLF14 L3MBTL1 LBX1 LBX2 LHX1 LHX2 LHX4 LHX5 LHX9 LIMD1 LIN28A LIN28B LMX1B MAZ MCM2 MCM5 MDM2 MEN1 MESP1 MESP2 MIF MNX1 MTERF1 MTERF3 MTF2 MXD3 MYB MYBBP1A MYBL2 MYCL MYCN MYPOP MYRF MYRFL MYT1 MZF1 NELFCD NEUROD2 NEUROG2 NFE2L3 NFXL1 NHLH2 NKX1-2 NKX2-1 NKX2-2 NKX2-3 NKX2-5 NKX2-8 NKX3-2 NKX6-1 NKX6-3 NOTCH3 NR0B2 NR1I2 NR2E1 NR2F6 NR5A1 NR6A1 ONECUT1 ONECUT2 ONECUT3 OTP OTX1 OTX2 OVOL3 PAX1 PAX2 PAX8 PCGF2 PDX1 PITX3 PLAG1 PLAU PML POGK POU3F3 POU4F1 POU5F1 PRDM12 PRDM13 PRDM9 PREB PTTG1 RAD51 RAG1 RAX RBCK1 RBL1 RBPJL REXO4 RFX8 RFXANK RUNX2 RUVBL1 SALL4 SCAND1 SCAND3 SCX SEC14L2 SHOX2 SIM1 SIM2 SIX1 SIX3 SIX4 SMARCA4 SMYD3 SOHLH1 SOX11 SOX12 SOX4 SOX9 SP6 SP8 SREBF1 STAT1 STAT2 TAF4 TAL2 TBR1 TBX1 TBX10 TBX15 TBX19 TBX2 TCF15 TCF19 TCF24 TCF3 TEAD4 TET3 TFAP2A TFAP2C TFAP2E TFAP4 TFDP1 TFPT TIGD1 TIGD2 TIGD3 TIGD5 TLX1 TLX2 TP73 TRAF4 TRIB3 TTF2 UHRF1 USF1 VAX1 VAX2 VHL WDR5 WT1 YEATS4 ZBED2 ZBED4 ZBTB33 ZBTB8B ZFP41 ZFP42 ZFP57 ZFP64 ZFP69 ZFP69B ZFPM1 ZGLP1 ZIC1 ZIC2 ZIC4 ZIC5 ZKSCAN4 ZMAT4 ZNF107 ZNF114 ZNF121 ZNF124 ZNF133 ZNF138 ZNF175 ZNF195 ZNF20 ZNF205 ZNF215 ZNF223 ZNF224 ZNF253 ZNF254 ZNF257 ZNF26 ZNF260 ZNF273 ZNF28 ZNF280A ZNF284 ZNF296 ZNF300 ZNF320 ZNF341 ZNF350 ZNF365 ZNF367 ZNF385C ZNF419 ZNF43 ZNF431 ZNF432 ZNF443 ZNF473 ZNF480 ZNF485 ZNF488 ZNF492 ZNF497 ZNF514 ZNF524 ZNF525 ZNF530 ZNF544 ZNF556 ZNF560 ZNF572 ZNF579 ZNF581 ZNF587 ZNF600 ZNF606 ZNF607 ZNF610 ZNF616 ZNF618 ZNF66 ZNF675 ZNF681 ZNF682 ZNF687 ZNF69 ZNF692 ZNF695 ZNF696 ZNF697 ZNF700 ZNF701 ZNF706 ZNF709 ZNF714 ZNF716 ZNF724 ZNF726 ZNF729 ZNF730 ZNF732 ZNF736 ZNF737 ZNF74 ZNF749 ZNF765 ZNF772 ZNF789 ZNF813 ZNF823 ZNF83 ZNF837 ZNF841 ZNF845 ZNF85 ZNF850 ZNF878 ZNF90 ZNF92 ZNF93 ZSCAN16 ZSCAN2

Column: jcav12p5605s3.xlsx-Sheet1-Symbol
Caption: Supplementary table 3  Click here for additional data file
Genes (750): AATF ABL1 ADNP AHDC1 AKNA ANKZF1 APBB1 APC APEX1 AR ARHGAP35 ARID1B ARID5A ARID5B ARNT ARNT2 ASCL2 ASH1L ATF3 ATF4 ATF5 ATF6B ATF7 ATM ATRX BATF2 BAZ2B BBX BCL3 BCL6 BCL6B BDP1 BHLHE22 BHLHE40 BIN1 BMAL2 BNC2 BTF3 BTG2 CACYBP CAMTA2 CARF CASZ1 CBFB CBX7 CC2D1A CCDC169-SOHLH2 CCDC17 CEBPA CEBPD CEBPZ CENPS CENPT CITED2 CLOCK CNBP COPS5 CPEB1 CREB1 CREB3L1 CREB3L4 CREB5 CREBBP CREBL2 CREM CRTC1 CRTC3 CSRNP1 CSRNP3 CTBP1 CTNNBIP1 CUX1 CXXC1 CXXC5 DACH1 DBX2 DDX5 DEDD DENND4A DMAP1 DMTF1 DNMT1 DNMT3A DPF3 DRAP1 DZIP1 E2F3 E2F4 E2F5 E4F1 EBF1 EBF2 EBF3 EBF4 ECD EEA1 EED EGR1 EGR2 EGR3 EHMT2 EIF2AK2 ELK1 ELL ENO1 ERCC2 ERG ESR1 ETS1 ETS2 ETV3 ETV5 EVX2 EWSR1 FBXL19 FIGLA FIZ1 FLI1 FOS FOSB FOSL1 FOSL2 FOXD3 FOXD4 FOXF1 FOXJ2 FOXK2 FOXN3 FOXO1 FOXO3 FOXO4 FOXO6 FOXP1 FOXP2 FOXP4 FOXS1 FUBP1 FUBP3 GATA1 GATA3 GATA5 GATA6 GATAD2A GLI1 GLI2 GLI4 GLIS1 GLMP GLYR1 GRHL2 GTF2IRD1 GTF2IRD2 GTF2IRD2B GTF3A GZF1 HAND1 HAND2 HBP1 HDAC1 HDAC10 HDAC2 HDAC4 HDAC5 HDGF HDX HES1 HESX1 HEY1 HEY2 HIC1 HIF3A HINFP HIVEP1 HIVEP2 HLF HMBOX1 HMG20B HMGA1 HMGB2 HMGN1 HOXA13 HOXB3 HOXB4 HSF1 ID2 ID4 IKZF4 ILF2 ILF3 ING1 IRF3 IRF4 IRF7 IRF9 JARID2 JAZF1 JDP2 JRK JRKL JUN JUNB JUND KAT2B KAT5 KAT7 KCNIP3 KDM5B KHSRP KIN KLF1 KLF10 KLF11 KLF12 KLF13 KLF15 KLF17 KLF2 KLF3 KLF4 KLF6 KLF7 KLF9 KMT2A KMT2B L3MBTL1 LHX4 LHX6 LIMD1 LMO3 LMX1A LRRFIP1 MAF MAFF MAFG MAFK MAPK14 MAX MAZ MBD3 MBD4 MBD6 MBNL2 MCM5 MDM2 MECP2 MED15 MEF2A MEF2C MEF2D MEIS1 MEIS2 MEN1 MEOX1 MEOX2 MIF MITF MKX MLX MLXIP MNT MSANTD4 MSX1 MTA1 MTA2 MTERF1 MTERF3 MTERF4 MTF1 MTF2 MXD1 MXI1 MYBBP1A MYC MYCL MYOCD MYPOP MYRF MZF1 NAB2 NACC2 NAIF1 NCOA1 NCOA4 NCOA6 NCOR1 NCOR2 NELFB NELFCD NFATC1 NFATC2 NFATC3 NFATC4 NFE2L1 NFE2L2 NFIA NFIB NFIC NFIL3 NFIX NFKB1 NFKBIA NFKBIB NFKBIZ NFX1 NFXL1 NFYB NFYC NKRF NME2 NONO NOTCH3 NPAS4 NR1I2 NR2F1 NR2F6 NR3C1 NR3C2 NR4A1 NR4A2 NR4A3 NR5A2 NR6A1 OSR1 OVOL1 OVOL3 PA2G4 PAWR PBX1 PBX3 PCGF2 PDCD11 PEG3 PER1 PER2 PGR PHF1 PHF10 PHF19 PHF20 PHF21A PIAS1 PIAS3 PIAS4 PITX1 PITX2 PKNOX1 PKNOX2 PLAG1 PLAGL1 PLAGL2 PML POGK POLR1H POU2AF1 POU2F1 POU2F2 POU6F1 PPARA PPARGC1A PRDM1 PRDM15 PRDM16 PRDM2 PRDM5 PRDM6 PRDM8 PREB PRMT3 PROX1 PRR12 PTMA PURA PURB RAG1 RARA RARB RBAK RBCK1 RBL1 RBL2 RBPJ RBSN RELA REXO4 RFX2 RFXANK RNF14 RORA RORB RUNX1T1 RUNX2 RUVBL1 RXRG SAFB SALL1 SALL2 SALL3 SATB1 SCAND1 SCMH1 SCML4 SERTAD1 SETBP1 SETDB1 SETDB2 SF1 SIN3A SIRT1 SKI SMAD4 SMAD5 SMAD7 SMAD9 SMARCA1 SMARCA2 SMARCA4 SMARCB1 SMG6 SMYD3 SNAI3 SNAPC4 SNIP1 SON SOX12 SOX17 SOX5 SOX6 SOX7 SP140L SP4 SREBF1 SRF SRSF1 STAT1 STAT2 STAT3 STAT5A STAT5B STAT6 SUZ12 TAF1 TAF4 TAF5 TAL1 TBL1X TBX15 TBX18 TBX19 TBX2 TBX20 TBX4 TBX5 TCF12 TCF21 TCF23 TCF3 TCF4 TEAD1 TEAD3 TEAD4 TEF TERF1 TET3 TFAP2C TFAP2E TFAP4 TFDP1 TFDP2 TFE3 TFEB TFPT TGIF2 THAP2 THAP3 THAP8 THRA TIAL1 TIGD1 TIGD2 TIGD5 TIGD7 TNFAIP3 TOB1 TOPORS TRAF4 TRAF6 TRIM25 TRIM28 TRPS1 TSC22D1 TSC22D3 TSHZ1 TSHZ2 TSHZ3 TTF2 TWIST2 UPF1 USF1 USF2 VEZF1 VHL VSX1 WDR5 WWP1 WWTR1 XPA YEATS4 YY2 ZBED3 ZBED4 ZBTB12 ZBTB16 ZBTB17 ZBTB18 ZBTB20 ZBTB21 ZBTB26 ZBTB3 ZBTB33 ZBTB38 ZBTB4 ZBTB43 ZBTB47 ZBTB49 ZBTB7A ZBTB8A ZBTB8B ZC3H8 ZEB1 ZEB2 ZFHX4 ZFP2 ZFP36 ZFP36L1 ZFP41 ZFP62 ZFP64 ZFP69 ZFP91 ZFPM1 ZFPM2 ZFTA ZFX ZGPAT ZHX1 ZHX2 ZHX3 ZKSCAN4 ZMAT1 ZMYND11 ZNF100 ZNF121 ZNF124 ZNF133 ZNF135 ZNF136 ZNF138 ZNF143 ZNF146 ZNF154 ZNF169 ZNF175 ZNF180 ZNF181 ZNF182 ZNF184 ZNF189 ZNF195 ZNF2 ZNF20 ZNF200 ZNF205 ZNF207 ZNF212 ZNF213 ZNF215 ZNF22 ZNF223 ZNF224 ZNF226 ZNF232 ZNF234 ZNF25 ZNF253 ZNF254 ZNF257 ZNF26 ZNF260 ZNF263 ZNF266 ZNF273 ZNF28 ZNF280D ZNF282 ZNF283 ZNF284 ZNF286A ZNF296 ZNF3 ZNF30 ZNF300 ZNF320 ZNF324B ZNF331 ZNF335 ZNF34 ZNF341 ZNF350 ZNF354A ZNF354C ZNF366 ZNF367 ZNF385D ZNF396 ZNF407 ZNF410 ZNF414 ZNF419 ZNF423 ZNF425 ZNF426 ZNF43 ZNF431 ZNF433 ZNF436 ZNF438 ZNF442 ZNF443 ZNF444 ZNF446 ZNF454 ZNF462 ZNF471 ZNF473 ZNF480 ZNF483 ZNF485 ZNF501 ZNF510 ZNF513 ZNF514 ZNF516 ZNF521 ZNF524 ZNF526 ZNF530 ZNF532 ZNF536 ZNF540 ZNF544 ZNF548 ZNF550 ZNF558 ZNF572 ZNF574 ZNF579 ZNF581 ZNF587 ZNF587B ZNF589 ZNF598 ZNF599 ZNF600 ZNF605 ZNF606 ZNF607 ZNF610 ZNF613 ZNF616 ZNF618 ZNF623 ZNF624 ZNF628 ZNF641 ZNF646 ZNF649 ZNF654 ZNF660 ZNF664 ZNF668 ZNF669 ZNF671 ZNF675 ZNF678 ZNF680 ZNF684 ZNF687 ZNF69 ZNF691 ZNF696 ZNF697 ZNF7 ZNF700 ZNF701 ZNF706 ZNF708 ZNF709 ZNF713 ZNF714 ZNF717 ZNF728 ZNF736 ZNF74 ZNF746 ZNF749 ZNF750 ZNF764 ZNF765 ZNF766 ZNF771 ZNF772 ZNF776 ZNF777 ZNF780A ZNF783 ZNF786 ZNF787 ZNF789 ZNF79 ZNF791 ZNF792 ZNF799 ZNF8 ZNF800 ZNF813 ZNF814 ZNF823 ZNF827 ZNF83 ZNF831 ZNF835 ZNF837 ZNF841 ZNF843 ZNF844 ZNF845 ZNF85 ZNF850 ZNF853 ZNF865 ZNF878 ZNF90 ZSCAN18 ZSCAN2 ZSCAN22 ZSCAN26 ZSCAN29 ZSCAN9 ZXDA ZXDB

Column: jcav12p5605s2.xlsx-Sheet1-logFC
Caption: Supplementary table 2  Click here for additional data file
Genes (1881): AATF ABL1 ADNP ADNP2 AEBP1 AEBP2 AHCTF1 AHDC1 AHR AIP AIRE AKAP8 AKAP8L AKNA ALX1 ALX3 ALX4 ANHX ANKRD1 ANKZF1 APBB1 APC APEX1 AR ARGFX ARHGAP35 ARID1A ARID1B ARID2 ARID3A ARID3B ARID3C ARID5A ARID5B ARNT ARNT2 ARX ASCL1 ASCL2 ASCL3 ASCL4 ASCL5 ASH1L ASXL1 ATF1 ATF2 ATF3 ATF4 ATF5 ATF6 ATF6B ATF7 ATM ATMIN ATOH1 ATOH7 ATOH8 ATRX BACH2 BARD1 BARHL1 BARHL2 BARX1 BARX2 BATF BATF2 BATF3 BAZ2A BAZ2B BBX BCL11A BCL11B BCL3 BCL6 BCL6B BDP1 BHLHA15 BHLHA9 BHLHE22 BHLHE23 BHLHE40 BHLHE41 BIN1 BMAL1 BMAL2 BMI1 BNC1 BNC2 BPTF BRCA1 BRCA2 BRD7 BRF2 BRIP1 BRPF1 BSX BTAF1 BTF3 BTG2 CACYBP CAMTA1 CAMTA2 CARF CASZ1 CBFA2T3 CBFB CBX2 CBX5 CBX7 CBX8 CC2D1A CCDC169-SOHLH2 CCDC17 CDC5L CDCA7L CDX1 CDX2 CDX4 CEBPA CEBPB CEBPD CEBPE CEBPG CEBPZ CENPA CENPB CENPS CENPT CENPX CGGBP1 CHAMP1 CHCHD3 CHD4 CHD8 CIC CIITA CITED2 CLOCK CNBP CNOT7 CNOT8 COPS5 CPEB1 CPXCR1 CRABP2 CREB1 CREB3 CREB3L1 CREB3L2 CREB3L3 CREB3L4 CREB5 CREBBP CREBL2 CREBZF CREG1 CREM CRTC1 CRTC3 CRX CSRNP1 CSRNP2 CSRNP3 CTBP1 CTCF CTCFL CTNNB1 CTNNBIP1 CUX1 CUX2 CXXC1 CXXC4 CXXC5 CYP26A1 DACH1 DACH2 DBP DBX1 DBX2 DDB1 DDB2 DDIT3 DDX5 DEAF1 DEDD DEK DENND4A DLX1 DLX2 DLX3 DLX4 DLX5 DLX6 DMAP1 DMBX1 DMRT1 DMRT2 DMRT3 DMRTA1 DMRTA2 DMRTB1 DMRTC2 DMTF1 DNMT1 DNMT3A DNMT3L DNTTIP1 DOT1L DPF1 DPF3 DPRX DR1 DRAP1 DRGX DUX4 DUXA DZIP1 E2F1 E2F2 E2F3 E2F4 E2F5 E2F6 E2F7 E2F8 E4F1 EAF1 EAPP EBF1 EBF2 EBF3 EBF4 ECD EEA1 EED EGF EGR1 EGR2 EGR3 EGR4 EHF EHMT2 EIF2AK2 EIF4EBP1 ELF1 ELF2 ELF3 ELF4 ELF5 ELK1 ELK3 ELK4 ELL EMX1 EMX2 EN1 EN2 ENO1 EOMES EP300 EPAS1 ERCC2 ERF ERG ESR1 ESR2 ESRRA ESRRB ESRRG ESX1 ETS1 ETS2 ETV1 ETV2 ETV3 ETV3L ETV4 ETV5 ETV6 ETV7 EVX1 EVX2 EWSR1 EZH2 FAM170A FBXL19 FERD3L FEV FEZF1 FEZF2 FHL2 FIGLA FIZ1 FLI1 FLYWCH1 FOS FOSB FOSL1 FOSL2 FOXA1 FOXA2 FOXA3 FOXB1 FOXB2 FOXC1 FOXC2 FOXD1 FOXD2 FOXD3 FOXD4 FOXD4L1 FOXD4L3 FOXD4L4 FOXD4L5 FOXD4L6 FOXE1 FOXE3 FOXF1 FOXF2 FOXG1 FOXH1 FOXI1 FOXI2 FOXI3 FOXJ1 FOXJ2 FOXJ3 FOXK1 FOXK2 FOXL1 FOXL2 FOXM1 FOXN1 FOXN2 FOXN3 FOXN4 FOXO1 FOXO3 FOXO4 FOXO6 FOXP1 FOXP2 FOXP3 FOXP4 FOXQ1 FOXR1 FOXR2 FOXS1 FUBP1 FUBP3 FUS GABPA GABPB1 GABPB2 GATA1 GATA2 GATA3 GATA4 GATA5 GATA6 GATAD2A GATAD2B GBX1 GBX2 GCM1 GCM2 GFI1 GFI1B GLI1 GLI2 GLI3 GLI4 GLIS1 GLIS2 GLIS3 GLMP GLYR1 GMEB1 GMEB2 GPBP1 GPBP1L1 GRHL1 GRHL2 GRHL3 GSC GSC2 GSX1 GSX2 GTF2A1 GTF2A2 GTF2B GTF2F1 GTF2I GTF2IRD1 GTF2IRD2 GTF2IRD2B GTF3A GZF1 HAND1 HAND2 HAX1 HBP1 HCFC1 HDAC1 HDAC10 HDAC11 HDAC2 HDAC3 HDAC4 HDAC5 HDAC7 HDAC9 HDGF HDX HELT HES1 HES2 HES3 HES4 HES5 HES6 HES7 HESX1 HEXIM1 HEY1 HEY2 HEYL HHEX HIC1 HIC2 HIF1A HIF3A HINFP HIPK2 HIRA HIVEP1 HIVEP2 HIVEP3 HLF HLTF HLX HMBOX1 HMG20A HMG20B HMGA1 HMGA2 HMGB2 HMGN1 HMGN3 HMX1 HMX2 HMX3 HNF1A HNF1B HNF4A HNF4G HNRNPD HNRNPK HNRNPR HOMEZ HOPX HOXA1 HOXA10 HOXA11 HOXA13 HOXA2 HOXA3 HOXA4 HOXA5 HOXA6 HOXA7 HOXA9 HOXB1 HOXB13 HOXB2 HOXB3 HOXB4 HOXB5 HOXB6 HOXB7 HOXB8 HOXB9 HOXC10 HOXC11 HOXC12 HOXC13 HOXC4 HOXC5 HOXC6 HOXC8 HOXC9 HOXD1 HOXD10 HOXD11 HOXD12 HOXD13 HOXD3 HOXD4 HOXD8 HOXD9 HR HSF1 HSF2 HSF4 HSF5 HSFX1 HSFX2 HTATIP2 ID1 ID2 ID3 ID4 IFI16 IKBKB IKZF1 IKZF2 IKZF3 IKZF4 IKZF5 IL10 ILF2 ILF3 ING1 ING2 ING4 INSM1 INSM2 IRF1 IRF2 IRF3 IRF4 IRF5 IRF6 IRF7 IRF8 IRF9 IRX1 IRX2 IRX3 IRX4 IRX5 IRX6 ISL1 ISL2 ISX JARID2 JAZF1 JDP2 JRK JRKL JUN JUNB JUND KAT2B KAT5 KAT6A KAT7 KCMF1 KCNIP3 KDM2A KDM2B KDM4B KDM4C KDM5B KHDRBS1 KHSRP KIN KLF1 KLF10 KLF11 KLF12 KLF13 KLF14 KLF15 KLF16 KLF17 KLF2 KLF3 KLF4 KLF5 KLF6 KLF7 KLF8 KLF9 KMT2A KMT2B L3MBTL1 L3MBTL3 L3MBTL4 LBX1 LBX2 LCOR LCORL LDB1 LEF1 LEUTX LHX1 LHX2 LHX3 LHX4 LHX5 LHX6 LHX8 LHX9 LIMD1 LIN28A LIN28B LIN54 LMO2 LMO3 LMO4 LMX1A LMX1B LRRFIP1 LTF LYL1 MAF MAFA MAFB MAFF MAFG MAFK MAL MAML1 MAPK14 MAX MAZ MBD1 MBD2 MBD3 MBD4 MBD6 MBNL2 MCM2 MCM5 MDM2 MDM4 MECOM MECP2 MED1 MED15 MED23 MEF2A MEF2C MEF2D MEIS1 MEIS2 MEIS3 MEN1 MEOX1 MEOX2 MESP1 MESP2 MGA MIB2 MIF MITF MIXL1 MKX MLLT10 MLLT3 MLX MLXIP MLXIPL MNT MNX1 MSANTD1 MSANTD3 MSANTD4 MSC MSGN1 MSX1 MSX2 MTA1 MTA2 MTA3 MTERF1 MTERF2 MTERF3 MTERF4 MTF1 MTF2 MXD1 MXD3 MXD4 MXI1 MYB MYBBP1A MYBL1 MYBL2 MYC MYCL MYCN MYF5 MYF6 MYNN MYOCD MYOD1 MYOG MYPOP MYRF MYRFL MYSM1 MYT1 MYT1L MZF1 NAB1 NAB2 NACC2 NAIF1 NANOG NANOGNB NANOGP8 NCOA1 NCOA2 NCOA3 NCOA4 NCOA6 NCOR1 NCOR2 NELFB NELFCD NEUROD1 NEUROD2 NEUROD4 NEUROD6 NEUROG1 NEUROG2 NEUROG3 NF1 NFAT5 NFATC1 NFATC2 NFATC3 NFATC4 NFE2 NFE2L1 NFE2L2 NFE2L3 NFIA NFIB NFIC NFIL3 NFIX NFKB1 NFKB2 NFKBIA NFKBIB NFKBIZ NFRKB NFX1 NFXL1 NFYA NFYB NFYC NHLH1 NHLH2 NKRF NKX1-1 NKX1-2 NKX2-1 NKX2-2 NKX2-3 NKX2-4 NKX2-5 NKX2-6 NKX2-8 NKX3-1 NKX3-2 NKX6-1 NKX6-2 NKX6-3 NME2 NOBOX NONO NOTCH3 NOTO NPAS1 NPAS2 NPAS3 NPAS4 NPM1 NR0B1 NR0B2 NR1D1 NR1D2 NR1H2 NR1H3 NR1H4 NR1I2 NR1I3 NR2C1 NR2C2 NR2E1 NR2E3 NR2F1 NR2F2 NR2F6 NR3C1 NR3C2 NR4A1 NR4A2 NR4A3 NR5A1 NR5A2 NR6A1 NRF1 NRIP1 NRL NUPR1 OLIG1 OLIG2 OLIG3 ONECUT1 ONECUT2 ONECUT3 OR5I1 OSR1 OSR2 OTP OTX1 OTX2 OVOL1 OVOL2 OVOL3 PA2G4 PARP1 PATZ1 PAWR PAX1 PAX2 PAX3 PAX4 PAX5 PAX6 PAX7 PAX8 PAX9 PBX1 PBX2 PBX3 PBX4 PCBD1 PCBP1 PCGF2 PCGF6 PDCD11 PDX1 PEG3 PER1 PER2 PGR PHB2 PHF1 PHF10 PHF19 PHF20 PHF21A PHF8 PHOX2A PHOX2B PIAS1 PIAS2 PIAS3 PIAS4 PIN1 PIR PITX1 PITX2 PITX3 PKNOX1 PKNOX2 PLAG1 PLAGL1 PLAGL2 PLAU PLSCR1 PML POGK POLR1A POLR1H POU1F1 POU2AF1 POU2F1 POU2F2 POU2F3 POU3F1 POU3F2 POU3F3 POU3F4 POU4F1 POU4F2 POU4F3 POU5F1 POU5F1B POU5F2 POU6F1 POU6F2 PPARA PPARD PPARG PPARGC1A PRDM1 PRDM10 PRDM12 PRDM13 PRDM14 PRDM15 PRDM16 PRDM2 PRDM4 PRDM5 PRDM6 PRDM8 PRDM9 PREB PRMT3 PROP1 PROX1 PROX2 PRR12 PRRX1 PRRX2 PTF1A PTMA PTTG1 PURA PURB PURG RAD51 RAG1 RARA RARB RARG RAX RAX2 RB1 RB1CC1 RBAK RBBP7 RBCK1 RBL1 RBL2 RBMX RBPJ RBPJL RBSN REL RELA RELB REPIN1 REST REXO4 RFX1 RFX2 RFX3 RFX4 RFX5 RFX6 RFX7 RFX8 RFXANK RFXAP RHOXF1 RHOXF2 RHOXF2B RLF RNF14 RORA RORB RORC RREB1 RUNX1T1 RUNX2 RUNX3 RUVBL1 RXRA RXRB RXRG SAFB SAFB2 SALL1 SALL2 SALL3 SALL4 SAMD9L SATB1 SATB2 SCAND1 SCAND3 SCD5 SCMH1 SCML4 SCRT1 SCRT2 SCX SEBOX SEC14L2 SERTAD1 SETBP1 SETDB1 SETDB2 SF1 SFPQ SGSM2 SHOX SHOX2 SIM1 SIM2 SIN3A SIRT1 SIRT2 SIRT3 SIX1 SIX2 SIX3 SIX4 SIX5 SIX6 SKI SKIL SKOR1 SKOR2 SLA2 SLC2A4RG SMAD1 SMAD2 SMAD3 SMAD4 SMAD5 SMAD7 SMAD9 SMARCA1 SMARCA2 SMARCA4 SMARCB1 SMG6 SMURF2 SMYD3 SNAI1 SNAI2 SNAI3 SNAPC2 SNAPC4 SNAPC5 SND1 SNIP1 SNW1 SOHLH1 SOHLH2 SON SOX1 SOX11 SOX12 SOX13 SOX14 SOX15 SOX17 SOX18 SOX2 SOX21 SOX3 SOX30 SOX4 SOX5 SOX6 SOX7 SOX8 SOX9 SP1 SP100 SP110 SP140 SP140L SP2 SP3 SP4 SP5 SP6 SP7 SP8 SP9 SPDEF SPEN SPI1 SPIB SPIC SPZ1 SRCAP SREBF1 SREBF2 SRF SRSF1 SRY SSB SSX2 ST18 STAT1 STAT2 STAT3 STAT4 STAT5A STAT5B STAT6 SUGP1 SUPT3H SUZ12 TAF1 TAF4 TAF5 TAL1 TAL2 TBC1D22A TBL1X TBP TBPL1 TBPL2 TBR1 TBX1 TBX10 TBX15 TBX18 TBX19 TBX2 TBX20 TBX21 TBX22 TBX3 TBX4 TBX5 TBX6 TCF12 TCF15 TCF19 TCF20 TCF21 TCF23 TCF24 TCF3 TCF4 TCF7 TCF7L1 TCF7L2 TCFL5 TEAD1 TEAD2 TEAD3 TEAD4 TEF TERB1 TERF1 TERF2 TET1 TET2 TET3 TFAP2A TFAP2B TFAP2C TFAP2D TFAP2E TFAP4 TFCP2 TFCP2L1 TFDP1 TFDP2 TFDP3 TFE3 TFEB TFEC TFPT TGIF1 TGIF2 TGIF2LX TGIF2LY THAP1 THAP10 THAP11 THAP12 THAP2 THAP3 THAP4 THAP5 THAP6 THAP7 THAP8 THAP9 THRA THRB THYN1 TIAL1 TIGD1 TIGD2 TIGD3 TIGD4 TIGD5 TIGD6 TIGD7 TLE3 TLX1 TLX2 TLX3 TMF1 TNFAIP3 TOB1 TOP2B TOPORS TP53 TP53BP1 TP63 TP73 TPRX1 TRAF4 TRAF6 TRAFD1 TRERF1 TRIB3 TRIM16 TRIM22 TRIM25 TRIM28 TRIP6 TRPS1 TRRAP TSC22D1 TSC22D3 TSG101 TSHZ1 TSHZ2 TSHZ3 TTF1 TTF2 TWIST1 TWIST2 UBP1 UBTF UHRF1 UNCX UPF1 UPF2 URI1 USF1 USF2 USF3 UTF1 VAX1 VAX2 VDR VENTX VEZF1 VHL VSX1 VSX2 WDR5 WIZ WT1 WWP1 WWTR1 XPA XPC XRCC5 XRCC6 YBX1 YBX2 YBX3 YEATS4 YY1 YY2 ZBED1 ZBED11 ZBED2 ZBED3 ZBED4 ZBED5 ZBED6 ZBTB1 ZBTB10 ZBTB11 ZBTB12 ZBTB14 ZBTB16 ZBTB17 ZBTB18 ZBTB2 ZBTB20 ZBTB21 ZBTB22 ZBTB24 ZBTB25 ZBTB26 ZBTB3 ZBTB32 ZBTB33 ZBTB34 ZBTB35 ZBTB37 ZBTB38 ZBTB39 ZBTB4 ZBTB40 ZBTB41 ZBTB42 ZBTB43 ZBTB44 ZBTB45 ZBTB46 ZBTB47 ZBTB48 ZBTB49 ZBTB5 ZBTB6 ZBTB7A ZBTB7B ZBTB7C ZBTB8A ZBTB8B ZBTB9 ZC3H8 ZEB1 ZEB2 ZFAT ZFHX2 ZFHX3 ZFHX4 ZFP1 ZFP14 ZFP2 ZFP28 ZFP3 ZFP30 ZFP36 ZFP36L1 ZFP37 ZFP41 ZFP42 ZFP57 ZFP62 ZFP64 ZFP69 ZFP69B ZFP82 ZFP90 ZFP91 ZFP92 ZFPM1 ZFPM2 ZFTA ZFX ZFY ZGLP1 ZGPAT ZHX1 ZHX2 ZHX3 ZIC1 ZIC2 ZIC3 ZIC4 ZIC5 ZIK1 ZIM2 ZIM3 ZKSCAN1 ZKSCAN2 ZKSCAN3 ZKSCAN4 ZKSCAN5 ZKSCAN7 ZKSCAN8 ZMAT1 ZMAT4 ZMYND11 ZNF10 ZNF100 ZNF101 ZNF107 ZNF112 ZNF114 ZNF12 ZNF121 ZNF124 ZNF132 ZNF133 ZNF134 ZNF135 ZNF136 ZNF138 ZNF14 ZNF140 ZNF141 ZNF142 ZNF143 ZNF146 ZNF148 ZNF154 ZNF155 ZNF157 ZNF16 ZNF160 ZNF165 ZNF169 ZNF17 ZNF174 ZNF175 ZNF177 ZNF18 ZNF180 ZNF181 ZNF182 ZNF184 ZNF189 ZNF19 ZNF195 ZNF2 ZNF20 ZNF200 ZNF202 ZNF205 ZNF207 ZNF208 ZNF211 ZNF212 ZNF213 ZNF214 ZNF215 ZNF217 ZNF219 ZNF22 ZNF221 ZNF222 ZNF223 ZNF224 ZNF225 ZNF226 ZNF227 ZNF229 ZNF23 ZNF230 ZNF232 ZNF233 ZNF234 ZNF235 ZNF236 ZNF239 ZNF24 ZNF248 ZNF25 ZNF250 ZNF251 ZNF253 ZNF254 ZNF256 ZNF257 ZNF26 ZNF260 ZNF263 ZNF264 ZNF266 ZNF267 ZNF268 ZNF273 ZNF274 ZNF276 ZNF277 ZNF28 ZNF280A ZNF280B ZNF280C ZNF280D ZNF281 ZNF282 ZNF283 ZNF284 ZNF285 ZNF286A ZNF287 ZNF292 ZNF296 ZNF3 ZNF30 ZNF300 ZNF302 ZNF304 ZNF311 ZNF316 ZNF317 ZNF318 ZNF319 ZNF32 ZNF320 ZNF322 ZNF324 ZNF324B ZNF326 ZNF329 ZNF331 ZNF333 ZNF334 ZNF335 ZNF337 ZNF33A ZNF33B ZNF34 ZNF341 ZNF343 ZNF345 ZNF346 ZNF347 ZNF35 ZNF350 ZNF354A ZNF354B ZNF354C ZNF358 ZNF362 ZNF365 ZNF366 ZNF367 ZNF37A ZNF382 ZNF383 ZNF384 ZNF385A ZNF385B ZNF385C ZNF385D ZNF391 ZNF394 ZNF395 ZNF396 ZNF397 ZNF398 ZNF404 ZNF407 ZNF408 ZNF41 ZNF410 ZNF414 ZNF415 ZNF416 ZNF417 ZNF418 ZNF419 ZNF420 ZNF423 ZNF425 ZNF426 ZNF428 ZNF429 ZNF43 ZNF430 ZNF431 ZNF432 ZNF433 ZNF436 ZNF438 ZNF439 ZNF44 ZNF440 ZNF441 ZNF442 ZNF443 ZNF444 ZNF445 ZNF446 ZNF449 ZNF45 ZNF451 ZNF454 ZNF460 ZNF461 ZNF462 ZNF467 ZNF469 ZNF470 ZNF471 ZNF473 ZNF474 ZNF479 ZNF48 ZNF480 ZNF483 ZNF484 ZNF485 ZNF486 ZNF487 ZNF488 ZNF490 ZNF491 ZNF492 ZNF493 ZNF496 ZNF497 ZNF500 ZNF501 ZNF502 ZNF503 ZNF506 ZNF507 ZNF510 ZNF511 ZNF512 ZNF512B ZNF513 ZNF514 ZNF516 ZNF517 ZNF518A ZNF518B ZNF519 ZNF521 ZNF524 ZNF525 ZNF526 ZNF527 ZNF528 ZNF529 ZNF530 ZNF532 ZNF534 ZNF536 ZNF540 ZNF541 ZNF543 ZNF544 ZNF546 ZNF547 ZNF548 ZNF549 ZNF550 ZNF551 ZNF552 ZNF554 ZNF555 ZNF556 ZNF557 ZNF558 ZNF559 ZNF560 ZNF561 ZNF562 ZNF563 ZNF564 ZNF565 ZNF566 ZNF567 ZNF568 ZNF569 ZNF57 ZNF570 ZNF571 ZNF572 ZNF573 ZNF574 ZNF575 ZNF576 ZNF577 ZNF578 ZNF579 ZNF580 ZNF581 ZNF582 ZNF583 ZNF584 ZNF585A ZNF585B ZNF586 ZNF587 ZNF587B ZNF589 ZNF592 ZNF594 ZNF595 ZNF596 ZNF597 ZNF598 ZNF599 ZNF600 ZNF605 ZNF606 ZNF607 ZNF608 ZNF609 ZNF610 ZNF611 ZNF613 ZNF614 ZNF615 ZNF616 ZNF618 ZNF619 ZNF620 ZNF621 ZNF623 ZNF624 ZNF625 ZNF626 ZNF627 ZNF628 ZNF629 ZNF630 ZNF639 ZNF641 ZNF644 ZNF646 ZNF648 ZNF649 ZNF652 ZNF653 ZNF654 ZNF655 ZNF658 ZNF66 ZNF660 ZNF662 ZNF664 ZNF665 ZNF667 ZNF668 ZNF669 ZNF670 ZNF671 ZNF672 ZNF674 ZNF675 ZNF676 ZNF677 ZNF678 ZNF679 ZNF680 ZNF681 ZNF682 ZNF683 ZNF684 ZNF687 ZNF688 ZNF689 ZNF69 ZNF691 ZNF692 ZNF695 ZNF696 ZNF697 ZNF699 ZNF7 ZNF70 ZNF700 ZNF701 ZNF703 ZNF704 ZNF705A ZNF705B ZNF705D ZNF705G ZNF706 ZNF708 ZNF709 ZNF71 ZNF710 ZNF711 ZNF713 ZNF714 ZNF716 ZNF717 ZNF718 ZNF721 ZNF724 ZNF726 ZNF727 ZNF728 ZNF729 ZNF730 ZNF732 ZNF735 ZNF736 ZNF737 ZNF74 ZNF740 ZNF746 ZNF747 ZNF749 ZNF750 ZNF75A ZNF75D ZNF76 ZNF763 ZNF764 ZNF765 ZNF766 ZNF768 ZNF77 ZNF770 ZNF771 ZNF772 ZNF773 ZNF774 ZNF775 ZNF776 ZNF777 ZNF778 ZNF780A ZNF780B ZNF782 ZNF783 ZNF784 ZNF785 ZNF786 ZNF787 ZNF789 ZNF79 ZNF790 ZNF791 ZNF792 ZNF793 ZNF799 ZNF8 ZNF80 ZNF800 ZNF804A ZNF804B ZNF805 ZNF808 ZNF81 ZNF813 ZNF814 ZNF816 ZNF821 ZNF823 ZNF827 ZNF829 ZNF83 ZNF830 ZNF831 ZNF835 ZNF836 ZNF837 ZNF84 ZNF841 ZNF843 ZNF844 ZNF845 ZNF85 ZNF850 ZNF852 ZNF853 ZNF860 ZNF865 ZNF878 ZNF879 ZNF880 ZNF888 ZNF891 ZNF90 ZNF91 ZNF92 ZNF93 ZNF98 ZNF99 ZSCAN1 ZSCAN10 ZSCAN12 ZSCAN16 ZSCAN18 ZSCAN2 ZSCAN20 ZSCAN21 ZSCAN22 ZSCAN23 ZSCAN25 ZSCAN26 ZSCAN29 ZSCAN30 ZSCAN31 ZSCAN32 ZSCAN4 ZSCAN5B ZSCAN5C ZSCAN9 ZXDA ZXDB ZXDC ZZZ3
